Gene lists read by software from the paper's tables and supplementary files (Rummagene). Names were converted to human gene symbols, whatever the organism studied; row order is not kept.

Genes (11): ABL1, ASXL1, ATRX, BCOR, BCORL1, BRAF, CALR, CBL, CBLB, CBLC, CDKN2A
Column: 41408_2023_790_MOESM1_ESM.docx-1-TruSight_Myeloid_Sequencing_Panel
Caption: We retrospectively analyzed a cohort of **1**  supplemental tables

Genes (10): CEBPA, CSF3R, CUX1, DNMT3A, EZH2, FBXW7, FLT3, GATA1, GATA2, GNAS
Column: 41408_2023_790_MOESM1_ESM.docx-1-TruSight_Myeloid_Sequencing_Panel_1
Caption: We retrospectively analyzed a cohort of **1**  supplemental tables

Genes (11): HRAS, IDH1, IDH2, IKZF1, JAK2, JAK3, KDM6A, KIT, KMT2A, KRAS, MPL
Column: 41408_2023_790_MOESM1_ESM.docx-1-TruSight_Myeloid_Sequencing_Panel_2
Caption: We retrospectively analyzed a cohort of **1**  supplemental tables

Genes (11): MYD88, NOTCH1, NPM1, NRAS, PDGFRA, PHF6, PTEN, PTPN11, RAD21, RUNX1, SETBP1
Column: 41408_2023_790_MOESM1_ESM.docx-1-TruSight_Myeloid_Sequencing_Panel_3
Caption: We retrospectively analyzed a cohort of **1**  supplemental tables

Genes (10): SF3B1, SMC1A, SMC3, SRSF2, STAG2, TET2, TP53, U2AF1, WT1, ZRSR2
Column: 41408_2023_790_MOESM1_ESM.docx-1-TruSight_Myeloid_Sequencing_Panel_4
Caption: We retrospectively analyzed a cohort of **1**  supplemental tables

Genes (29): ASXL1, BCOR, BCORL1, CBL, CEBPA, CSF3R, CUX1, DNMT3A, ETV6, EZH2, GATA2, IDH1, IDH2, IKZF1, KIT, KRAS, NOTCH1, NPM1, NRAS, PHF6, PTPN11, RUNX1, SF3B1, SRSF2, TET2, TP53, U2AF1, WT1, ZRSR2
Column: 41408_2023_790_MOESM1_ESM.docx-2-Unnamed_1
Caption: We retrospectively analyzed a cohort of **1**  supplemental tables

Genes (32): ASXL1, BCOR, BCORL1, CBL, CEBPA, CSF3R, CUX1, DNMT3A, ETV6, EZH2, GATA2, IDH1, IDH2, IKZF1, KIT, KRAS, NOTCH1, NPM1, NRAS, PHF6, PTPN11, RAD21, RUNX1, SF3B1, SMC1A, SMC3, SRSF2, TET2, TP53, U2AF1, WT1, ZRSR2
Column: 41408_2023_790_MOESM1_ESM.docx-4-1
Caption: We retrospectively analyzed a cohort of **1**  supplemental tables

Genes (32): ASXL1, BCOR, BCORL1, CBL, CEBPA, CSF3R, CUX1, DNMT3A, ETV6, EZH2, GATA2, IDH1, IDH2, IKZF1, KIT, KRAS, NOTCH1, NPM1, NRAS, PHF6, PTPN11, RUNX1, SF3B1, SMC1A, SMC3, SRSF2, STAG2, TET2, TP53, U2AF1, WT1, ZRSR2
Column: 41408_2023_790_MOESM1_ESM.docx-10-Unnamed_1
Caption: We retrospectively analyzed a cohort of **1**  supplemental tables

Genes (32): ASXL1, BCOR, BCORL1, CBL, CEBPA, CSF3R, CUX1, DNMT3A, ETV6, EZH2, GATA2, IDH1, IDH2, IKZF1, KIT, KRAS, NOTCH1, NPM1, NRAS, PHF6, PTPN11, RAD21, RUNX1, SF3B1, SMC3, SRSF2, STAG2, TET2, TP53, U2AF1, WT1, ZRSR2
Column: 41408_2023_790_MOESM1_ESM.docx-13-1
Caption: We retrospectively analyzed a cohort of **1**  supplemental tables

Genes (32): ASXL1, BCOR, BCORL1, CBL, CEBPA, CSF3R, CUX1, DNMT3A, ETV6, EZH2, GATA2, IDH1, IDH2, IKZF1, KIT, KRAS, NOTCH1, NPM1, NRAS, PHF6, PTPN11, RAD21, RUNX1, SF3B1, SMC1A, SRSF2, STAG2, TET2, TP53, U2AF1, WT1, ZRSR2
Column: 41408_2023_790_MOESM1_ESM.docx-14-1
Caption: We retrospectively analyzed a cohort of **1**  supplemental tables

Paper: PMC9873811
